Paper: PMC9018145
Source: Rummagene, which extracts columns of genes from supplementary tables. Genes are given as human symbols even where the study used another organism, and not in the table's order.

Column: mmc7.xlsx-Sheet1-Unnamed_2
Genes (500): A1CF, ABCA4, ABCD2, ABCF2, ABHD13, ABI2, ACAD8, ACSS2, ADGRD1, ADGRL3, ADK, ADORA2A, ADTRP, AGAP1, AGBL4, ALDH1L2, AMOTL1, AMY2A, ANGPTL1, ANK2, ANKRD49, ANO2, AP1B1, APPL2, ARHGEF11, ARL14EP, ARL5B, ARMC7, ARSA, ASB15, ATG5, ATP13A3, ATP5F1C, ATP5PD, ATP6AP1, B3GAT1, BAHD1, BBIP1, BBX, BCAN, BET1, BMPER, C12orf75, C14orf39, C2CD3, CABP7, CACNB2, CADM2, CALCR, CALHM5, CALHM6, CAPN2, CAPNS2, CASD1, CBLN4, CBX3, CCDC170, CCDC88A, CCKAR, CCL20, CD36, CDH11, CDH20, CDH7, CDKL5, CDR2L, CEBPA, CEBPG, CEP192, CEP44, CFL2, CHLSN, CHPF2, CHPT1, CHRDL2, CHRM1, CHST8, CHST9, CLCA1, CLRN1, CNIH3, CNIH4, CNMD, CNTN5, COG3, COL1A2, COMMD2, COMMD4, CP, CRABP2, CREB3L2, CYBB, CYP11A1, CYP20A1, CYP2W1, CYRIA, DACT2, DCLK1, DCLRE1C, DCPH1, DEGS1, DEK, DENND4A, DGKH, DGKI, DHRS7, DHRS7C, DIO3, DISP2, DMBX1, DMTF1, DNAJB13, DNAJC2, DNAJC24, DNM3, DOK5, DRAM1, DUSP29, DUSP8, DYNLT3, EAPP, EBF1, EFHD1, EIF2A, EIPR1, ELF1, ELOVL2, ELP4, EML4, EMP2, ENTPD6, EPHA3, ERC1, ESR1, ETV3L, EWSR1, FAABTP, FAAH, FADS6, FAM107B, FAM120B, FAM168A, FAM171B, FAM20B, FAM43A, FAM53A, FAM53B, FAT4, FBXO28, FBXO8, FDXR, FSHB, FTL, FUT4, GAS2, GAS2L1, GAS7, GCLM, GCM2, GCNT2, GGA3, GGT5, GIGYF2, GLB1L2, GLRA3, GNG11, GNPAT, GNPTAB, GOLGB1, GP5, GPALPP1, GPER1, GPR146, GPR171, GPR83, GPR87, GRB2, GRIN2A, GRIN2C, GTF2F2, GUCD1, GYG1, HACE1, HAPLN2, HCLS1, HDGF, HEPHL1, HES1, HID1, HIF1A, HIPK2, HNRNPA2B1, HPGD, HPS3, HS2ST1, IBTK, IFIT5, IGF1, IMMP1L, INSRR, IQUB, IRS1, IRX2, ISLR, ISLR2, ITGAV, ITGB6, ITIH2, ITIH5, ITPA, IVD, JCAD, JMJD1C, JPT1, KAT6B, KCNA4, KCNC1, KCNC2, KCNE3, KCNQ5, KCTD2, KCTD4, KDM1B, KHDRBS2, KIF13A, KIF21A, KIFC1, KIN, KLF12, KNSTRN, LANCL3, LEMD3, LHPP, LIG4, LMOD2, LPCAT2, LRFN2, LRRC15, LRRC41, LRRC56, LRRC71, LSAMP, LSG1, LURAP1, MAK, MAL, MAN1A1, MAN2C1, MAP3K8, MBL2, MECOM, MED12L, MED17, MEGF11, MEIG1, METTL13, METTL25B, MIF4GD, MINDY4B, MIPOL1, MMP2, MNAT1, MOB2, MPPED2, MRE11, MRPL24, MRPL48, MRPL58, MRPS5, MRPS7, MSRB3, MSX2, MTCL2, MTIF2, MTNR1B, MTPAP, MYBPC1, MYCT1, MYOC, MYOD1, NALF1, NBEAL1, NDUFA5, NEFH, NEIL1, NES, NEU3, NF2, NHLRC1, NIPSNAP1, NOCT, NPSR1, NRBF2, NSUN4, NSUN6, NT5DC1, NTRK1, NUP210, NUP37, NUP85, NVL, OAT, OLFM4, OTOG, OTOP2, OTOP3, OTOR, P2RY12, P2RY13, P2RY14, P2RY2, P2RY6, P4HA3, PAAF1, PANK1, PANX1, PARP12, PARPBP, PCDH17, PCDH8, PDCD2, PDCD4, PEAR1, PEPD, PEX6, PFN1, PGM2L1, PLA2R1, PLEKHB1, PMCH, PMPCB, POLD3, POMGNT1, PPIF, PPM1A, PPME1, PPP2R5C, PRCC, PRKCQ, PRKG1, PSMB1, PSMC2, PSMG2, PTPN2, PTPN3, PTPN9, PTPRM, PTPRT, QRSL1, RAB11A, RAB21, RAB6A, RABL2B, RAD52, RAD54L, RAI2, RALGPS2, RAMP3, RAN, RBM12B, RBM20, RBMS1, RBPJ, RELN, RHBDD1, RHBG, RIMBP2, RNF13, RNF152, RNF169, ROBO1, RPS27A, RRAS2, RTN4IP1, RWDD1, SAMSN1, SCLY, SCML2, SEH1L, SELENOF, SELENOT, SEMA3C, SEMA7A, SERP1, SGCE, SGCZ, SGMS1, SH2D2A, SH3GLB1, SIAH2, SIN3A, SIX1, SIX4, SIX6, SLC12A4, SLC13A1, SLC16A12, SLC16A5, SLC25A19, SLC25A21, SLC25A24, SLC25A30, SLC26A5, SLC2A13, SLC35G2, SLC36A4, SLC38A12, SLC6A2, SLCO2B1, SLIT3, SLITRK3, SMARCD3, SMC3, SNAPC1, SNRPA, SNRPD3, SNUPN, SNX10, SNX6, SOX11, SOX4, SP8, SPCS2, SPIC, SPP2, SPTSSA, STAG1, STIM2, STOML1, STRA6, STS, STX2, SUGT1, SUMO2, SUV39H2, SVIP, SYT16, TAF3, TBC1D15, TBC1D19, TBP, TBXAS1, TCF12, TENT5A, TFAP2A, TFPI2, THOC5, THYN1, TIMP3, TM4SF1, TM4SF4, TMEM170B, TMEM243, TOR3A, TOX, TP53BP2, TPH2, TPK1, TPMT, TPT1, TRAPPC12, TRAPPC3L, TRIM27, TRIM67, TRPM8, TSC22D2, TSPAN16, TUB, UCP3, UNCX, UPB1, UQCRH, USH1G, VAMP4, VAV3, VIP, VPS26B, VSTM5, VSX1, VWF, WARS2, WASHC3, WASHC4, WDR26, WNK1, WNT7B, WWTR1, XK, XRRA1, YTHDF3, ZCCHC24, ZFAND2A, ZFC3H1, ZFPM2, ZMAT5, ZMIZ1, ZNF302, ZNF385D, ZNF692, ZP3
